Source: Rummagene, which extracts columns of genes from supplementary tables. Genes are given as human symbols even where the study used another organism, and not in the table's order.

Genes (712): ABCA4 ABCD1 ABCD4 ABI1 ABL1 ABL2 ABRAXAS1 ACKR3 ACSL3 ACSL6 ADAM29 AFDN AFF1 AFF3 AFF4 AKAP9 AKT1 AKT2 ALDH2 ALK AMER1 ANKLE1 ANKRD16 APC APEX1 APEX2 APOBEC3A ARHGAP26 ARHGEF12 ARHGEF5 ARID1A ARID2 ARID5B ARL6 ARNT ASPSCR1 ASXL1 ATAD5 ATG10 ATIC ATM ATR ATRX ATXN7 AURKA AXIN2 BABAM1 BAP1 BARD1 BBC3 BCL10 BCL11A BCL11B BCL2 BCL3 BCL6 BCL7A BCL9 BCOR BCR BIRC3 BLM BMP4 BMPR1A BRAF BRCA1 BRCA2 BRD3 BRD4 BRIP1 BTG1 BTK BUB1B CALCR CAMTA1 CANT1 CARD11 CARS1 CASP10 CASP8 CBFA2T3 CBFB CBL CBLB CBLC CCDC6 CCDC88C CCM2 CCNB1IP1 CCND1 CCND2 CCND3 CCNE1 CD274 CD74 CD79A CD79B CDC25A CDC73 CDH1 CDH11 CDK12 CDK4 CDK6 CDKN1A CDKN1C CDKN2A CDKN2C CDX2 CDYL2 CEBPA CEP192 CEP43 CHCHD7 CHEK2 CHIC2 CHN1 CHST9 CIC CIITA CISD3 CLP1 CLPTM1L CLTC CLTCL1 CNBP CNTRL COL1A1 COX11 COX6C CREB1 CREB3L1 CREB3L2 CREBBP CRISPLD2 CRLF2 CRTC1 CRTC3 CTLA4 CTNNB1 CYLD DAXX DCLRE1B DDB1 DDB2 DDIT3 DDX10 DDX5 DDX6 DEK DHX9 DICER1 DIP2B DIS3L2 DKC1 DNM2 DNMT3A DUSP10 EBF1 ECHDC1 ECT2L EDC4 EGFR EIF3H EIF4A2 ELANE ELF4 ELK4 ELL ELL2 ELN EMID1 EML4 EP300 EPCAM EPS15 ERBB2 ERBB4 ERCC1 ERCC2 ERCC3 ERCC4 ERCC5 ERCC6 ERCC8 ERG ESR1 ETV1 ETV4 ETV5 ETV6 EWSR1 EXO1 EXT1 EXT2 EZH2 EZR FANCA FANCB FANCC FANCD2 FANCE FANCF FANCG FANCI FANCL FANCM FAP FBXO11 FBXW7 FCGR2B FCRL4 FEN1 FEV FGFR1 FGFR2 FGFR3 FH FHIT FIP1L1 FLCN FLI1 FLNA FLT3 FNBP1 FOXL2 FOXN2 FOXO1 FOXO3 FOXO4 FOXP1 FRG1 FRG2 FSTL3 FTO FUBP1 FUS G6PC3 GALC GAR1 GAS7 GATA1 GATA2 GATA3 GMPS GNA11 GNAQ GNAS GOLGA5 GOPC GPC3 GPHN GREM1 GSTM1 GSTT1 H3-3A H4C9 HAX1 HERPUD1 HEY1 HIP1 HLF HMGA1 HMGA2 HNF4G HNRNPA2B1 HOOK3 HOXA11 HOXA13 HOXA9 HOXB13 HOXC11 HOXC13 HOXD11 HOXD13 HRAS HSP90AA1 HSP90AB1 IDH1 IDH2 IFNG IGF1 IGF2R IGH IGK IGL IKZF1 IL1B IL2 IL21R IL6ST IL7R IRF4 ITK ITPR1 JAK1 JAK2 JAK3 JAKMIP3 JAZF1 JUN KAT6A KAT6B KDM5A KDM5C KDM6A KDR KDSR KIAA1549 KIF5B KIT KLF6 KLK2 KMT2A KMT2C KMT2D KNL1 KRAS KTN1 LAD1 LAMA5 LASP1 LCK LCP1 LGR6 LHFPL6 LIFR LIG1 LIG3 LIG4 LMO1 LMO2 LPP LRIG3 LRTOMT LSP1 LYL1 MAF MAFB MALT1 MAML2 MAP2K1 MAP2K2 MAP2K4 MAP3K1 MAX MBD4 MDM2 MDM4 MECOM MED12 MEN1 MET MFN2 MGMT MITF MLF1 MLH1 MLH3 MLLT1 MLLT10 MLLT11 MLLT3 MLLT6 MN1 MNX1 MPG MPL MRE11 MRPS30 MRTFA MSH2 MSH3 MSH5 MSH6 MSI2 MSN MTCP1 MTHFR MUC1 MUTYH MXRA7 MYB MYC MYCL MYCN MYD88 MYH6 MYNN MYO1E NAA30 NACA NBN NBPF10 NCKIPSD NCOA1 NCOA2 NCOA4 NDRG1 NEIL1 NEK10 NF1 NF2 NFE2L2 NFIB NFKB2 NHP2 NIF3L1 NIN NKX2-1 NONO NOP10 NOTCH1 NOTCH2 NPAT NPM1 NR4A3 NRAS NSD1 NSD2 NTHL1 NTRK1 NTRK3 NUMA1 NUP214 NUP98 NUTM1 NUTM2A NUTM2B OGG1 OLIG2 OMD OR7C1 OTUD7B OTX2 P2RY8 PALB2 PALLD PARP1 PATZ1 PAX3 PAX5 PAX7 PAX8 PAX9 PBRM1 PBX1 PCM1 PCNA PCSK7 PDCD1LG2 PDE4A PDE4DIP PDGFB PDGFRA PDGFRB PER1 PEX14 PFAS PHF6 PHOX2B PICALM PIK3CA PIK3R1 PIM1 PINK1 PLAG1 PMEL PML PMS1 PMS2 POLB POLD1 POLD2 POLD3 POLD4 POLE POLE2 POLE3 POT1 POU2AF1 POU2AF3 POU5F1 PPARG PPM1D PPP2R1A PRCC PRDM1 PRDM16 PRF1 PRKAR1A PRRX1 PSIP1 PSORS1C1 PTCH1 PTEN PTHLH PTPN11 PTPN13 PTPN5 RAB27A RABEP1 RAD1 RAD17 RAD50 RAD51 RAD51B RAD51C RAD51D RAD52 RAF1 RAG1 RAG2 RALGDS RALY RANBP17 RAP1GDS1 RARA RB1 RBBP8 RBM15 RBM8A RCC2 RECQL RECQL4 RECQL5 REL RELN RET RFC1 RFC2 RFC3 RFC4 RFC5 RHBDF2 RHOH RHPN2 RIN3 RINT1 RMI2 RNF115 RNF213 ROS1 RPA1 RPA2 RPA3 RPL11 RPL22 RPL35A RPL5 RPN1 RPS17 RPS19 RPS24 RPS7 RTEL1 RUNX1 SBDS SCG5 SCN9A SDC4 SDHA SDHAF2 SDHB SDHC SDHD SEPTIN5 SEPTIN6 SEPTIN9 SET SETBP1 SETD2 SF3B1 SFPQ SH2B3 SH2D1A SH3GL1 SHOC2 SHROOM2 SIAH2 SLC34A2 SLC45A3 SLC4A7 SLX4 SMAD4 SMAD7 SMARCA4 SMARCB1 SMC1A SMG7 SMO SMUG1 SNX29 SOCS1 SOS1 SOX2 SPECC1 SPRED1 SRGAP2C SRGAP3 SRSF2 SRSF3 SS18 SS18L1 SSX1 SSX2 SSX4 STK11 STRBP STX11 STXBP2 STXBP4 SUFU SUZ12 SYK TAB1 TAB2 TAF15 TAL1 TAL2 TBX15 TCEA1 TCF12 TCF3 TCF7L1 TCF7L2 TCL1A TCOF1 TDG TENT5C TERT TET1 TET2 TFE3 TFG TFPT TFRC TGFB1 TGFB2 TGFB3 TGFBR1 TGFBR2 TGFBR3 THRAP3 TINF2 TLR4 TLX1 TLX3 TMEM127 TMPRSS2 TNFAIP3 TNFRSF14 TNFRSF17 TOP1 TOX3 TP53 TPM3 TPM4 TPR TRA TRB TRD TRG TRIM24 TRIM27 TRIM31 TRIM33 TRIP11 TSC1 TSC2 TSHR TTL TYK2 TYMS U2AF1 UIMC1 UNC13D USP6 VDR VHL VPS11 VTI1A WAS WDCP WFDC3 WFDC8 WIF1 WRAP53 WRN WT1 WWTR1 XPA XPC XPO1 XRCC1 XRCC2 XRCC3 XRCC4 XRCC5 XRCC6 YWHAE ZBTB16 ZCCHC4 ZMIZ1 ZMYM2 ZNF331 ZNF365 ZNF384 ZNF521 ZNF577 ZNF839 ZRSR2
Column: 13058_2020_1273_MOESM1_ESM.xlsx-Table_S1-Gene
Caption: genes selected for germline mutation analysis in a previous landmark study of cancer predisposition [**1**]  Additional file 1: Table S1. List of the 735 genes selected for germline variant analysis. Data regarding familial syndrome was obtained from the supplementary data of Zhang et al. [15] and updated by literature query. Table S2. List of germline variants retained after filtering. Information about their characteristics and their allele-specific read depths in the tumor. Table S3. Assessment by MutSigCV of the statistical significance of the clustering of somatic mutations in putative cancer genes. Table S4. Clinical characteristics of the affected relatives from which both germline as well as tumor DNA could be obtained. Table S5. Details regarding the multidisciplinary discussion of variants of interest

Genes (139): ABCD4 ABL1 ABL2 AKAP9 ALK ANKLE1 APC APEX1 ATAD5 ATM ATR ATXN7 AURKA AXIN2 BABAM1 BAP1 BARD1 BLM BRCA2 BRIP1 CCDC88C CCNE1 CDH1 CDH11 CDKN2A CDYL2 CEP192 CREBBP CRISPLD2 CTLA4 CYLD DICER1 EDC4 EPCAM ERBB2 ERBB4 ERCC2 ERCC3 ERCC4 ERCC6 ERCC8 EXO1 FANCC FANCD2 FANCE FANCF FANCI FANCM FTO GATA2 IGF2R JAK2 JAKMIP3 KIT LGR6 LIG1 LIG4 MAP3K1 MBD4 MDM2 MEN1 MET MITF MLH1 MLH3 MPG MRE11 MRTFA MSH2 MSH3 MSH5 MSH6 MTHFR MUTYH MYCN MYO1E MYOF NBN NEK10 NF1 NF2 NOTCH1 NOTCH2 NTHL1 NUMA1 OGG1 PALB2 PARP1 PBRM1 PDE4A PDGFRB PEX14 PFAS PML PMS1 PMS2 POLB POLD3 POLE PTPN13 PTPN5 RABEP1 RAD1 RAD50 RAD51B RAD51C RAD52 RALY RBBP8 RECQL RECQL5 RELN RFC1 RIN3 ROS1 SDHD SMARCA4 SMG1 SMG7 SMUG1 SOS1 SUFU TCOF1 TERT TET2 TGFB2 TGFBR1 TGFBR3 TOX3 TP53 TRIM31 TRIM33 TSC1 TSC2 UIMC1 WRN XPA XPC XRCC3
Column: 13058_2020_1273_MOESM1_ESM.xlsx-Table_S2-gene; 13058_2020_1273_MOESM1_ESM.xlsx-Table_S2-gene_ensembl

Genes (28): ABCD4 ALK ATM BARD1 BRCA2 CDH1 CEP192 CRISPLD2 DICER1 EDC4 ERBB2 MLH3 MRE11 MUTYH MYO1E NF2 NTHL1 PALB2 PML PMS1 PMS2 POLD3 RAD51B SDHD SMG1 TP53 TSC2 WRN
Column: 13058_2020_1273_MOESM1_ESM.xlsx-Table_S5-Gene

Paper: PMC7161277
